Source: Rummagene, which extracts columns of genes from supplementary tables. Genes are given as human symbols even where the study used another organism, and not in the table's order.

Genes (18): HDAC2, HDAC3, HDAC7, SIRT6, HDAC8, HDAC6, SIRT4, SIRT1, SIRT2, HDAC1, SIRT7, HDAC4, HDAC11, HDAC10, SIRT5, HDAC9, HDAC5, SIRT3
Column: fcvm-09-931475.nxml--HDAC_family
Caption: transcription inhibition (30). So far, there are 18 species of HDACs have been defined (**Table 1**)  Different classes of HDAC and a brief introduction of their basic characteristicsHDAC1HDAC2HDAC3HDAC8HDAC4HDAC5HDAC7HDAC9HDAC6HDAC10SIRT1SIRT2SIRT3SIRT4SIRT5SIRT6SIRT7HDAC11

Paper: PMC9360326
